Gene lists read by software from the paper's tables and supplementary files (Rummagene). Names were converted to human gene symbols, whatever the organism studied; row order is not kept.

Genes (11): CILP2, GCKR, HSD17B13, IDO2, LEPR, PBX4, PNPLA3, SPATA31H1, SUGP1, TM6SF2, ZNF512
Column: Data_Sheet_2.docx-1-Gene
Caption: (LD: r2 < 0.01) between the two SNPs in the HFE gene (21, 22). **Supplementary Table 1**  Click here for additional data file

Paper: PMC9523310
